Paper: PMC7921155
Gene lists read by software from the paper's tables and supplementary files (Rummagene). Names were converted to human gene symbols, whatever the organism studied; row order is not kept.

Column: fcell-09-634536.nxml--Gene
Caption: due to mutations in genes controlling molecular pathways that ensure proper gametogenesis and fertilization (**Table 1**)  List of genes regulating different aspects of sperm development and functionABCD1ATMBUB1BCATSPER2CFTRCLPPDCAF17DNAH1FGD1GJA1GPX4HJVNPHP4PKD1PKD2P0C1AP0C1BPRKAR1ASLC22A5SLC29A3SLC39A4SMN1
Genes (20): HJV, DCAF17, SMN1, FGD1, CFTR, PKD1, SLC29A3, ABCD1, PRKAR1A, SLC22A5, BUB1B, CATSPER2, DNAH1, GPX4, ATM, PKD2, SLC39A4, CLPP, NPHP4, GJA1
